Paper: PMC11451256
Gene lists read by software from the paper's tables and supplementary files (Rummagene). Names were converted to human gene symbols, whatever the organism studied; row order is not kept.

Column: 12879_2024_Article_10000.nxml-Table_2-Gene
Genes (20): PBK, TOP2A, BUB1, TPX2, CDK1, RRM2, CDCA8, CCNB2, UBE2C, KIF20A, DLGAP5, CCNB1, CDC20, PTTG1, CCNA2, KIF11, TTK, KIF2C, BUB1B, AURKB

Column: 12879_2024_10000_MOESM4_ESM.xlsx-Sheet1-Gene_Symbol
Genes (1053): SMYD1, CDCA5, RHBG, ASTN1, CADPS, CFAP54, CA3, LEP, INHBE, MYBL2, ZNF684, CDX2, SLC7A3, NUSAP1, GPR12, CHSY3, FAM216B, SLC6A15, EPSTI1, PRSS55, OR51E1, H2AC16, DAAM2, ZDHHC1, TCP11, TRIM22, H2BC15, HMGB3, SDR9C7, LIF, UPK2, SCNN1B, SLC1A3, OR52K1, ASPM, FAM107A, MMP2, KIF20A, KCNV1, SLC38A3, SAGE1, HBA1, SLC6A5, DCX, RHBDL3, TEAD4, DGKH, FAM135B, RSAD2, GPR15, FOXM1, AIRE, C2orf80, GBP1, MPO, RGS13, SKA3, LYPD6, XKR3, PSG11, TFAP2D, HMCN1, LYNX1, GGTLC2, EIF2S3B, NAV2, PLSCR1, UPK3A, AMHR2, CDH18, GPRC5D, TMEM74, TOP2A, TWIST2, PARP9, PROM1, HABP2, GLI2, SDC1, TNFRSF4, PI15, SACK1D, PTPRQ, CENPI, OSR2, TFF3, ABCA12, TRDN, LDLRAD1, IFIT3, KIF4A, H2BC7, BAAT, PRR15, CPA5, GAL3ST3, MALRD1, OR6K3, LY6E, SCD, DHRS2, COLEC10, CAPN9, CEACAM20, ANTXRL, AIM2, RPH3A, FUT9, DEFA1, COL4A5, LURAP1, CCDC85A, GPC6, FA2H, GSG1L, XDH, KRT3, VAT1L, TNFAIP6, H3C12, ANTXR1, FAM3D, PPIC, HRC, KNL1, SCN9A, NOS1AP, CFAP43, MAB21L3, TACC2, IFIT5, LRRTM1, HJURP, FRAS1, E2F1, TMEM31, MIXL1, EPS8L3, SEMA5B, SCT, IGLL5, TEDC2, MST1R, NOG, HERC5, CLEC4F, AADACL3, CHRM2, ARPIN-AP3S2, MED12L, TPST1, ZNF703, PSD2, OAS2, C5orf47, CHADL, GRM4, SPC25, WFDC1, TTC9, ASS1, GRIN2A, CNFN, OASL, MAPK4, POU3F2, PKHD1, PLK5, MEP1B, HEY2, TNNC1, CDC20, CD38, SCN2A, CXCL11, PTGFR, C8orf74, ACOXL, TCN1, CRACD, SEPTIN4, SHCBP1, FABP2, MX1, MCM4, TICRR, SCG5, A1BG, EIF2AK2, CAMK2A, TSPAN12, TRIM69, CDCA2, MET, YAP1, CLEC19A, ZP1, NSG2, LEFTY2, TAFA5, DEFA3, SEMA6D, CDC25C, RBFOX1, PIMREG, PTGDR2, DYNC1I1, ANXA10, HTR1F, CCNB2, TEKT2, CDC45, NEXN, KIF1A, GOLGA8T, TUBB2B, PCDHB16, LGI3, KIFC1, MGAM2, CLEC10A, PAX3, ACCSL, IL18R1, GHSR, TLL2, TMIGD3, RUMY2, SULT1E1, ONECUT3, TG, NOXA1, KLHL14, PALM, NAT8, H3C13, SRARP, RAPGEF5, CFAP221, EPB41L4B, KLK2, BDKRB2, PLEKHS1, GABRQ, SLC8A2, CD200R1L, ADAMTSL1, CCL25, SPSB4, ABCG4, ZFPM2, GRK1, RNF180, CACNA2D3, SMOC2, A4GALT, DGKB, KIF15, TBC1D3D, PRTN3, CAP2, RNASE1, GBP6, SLC45A2, TUBB2A, LCN2, FUT3, BIVM-ERCC5, LRRC71, CACNA1S, PTPRB, HESX1, OXCT2, C10orf53, KRT17, PCP4L1, ITGA8, HTRA3, GPIHBP1, IL34, SLC10A2, LRIT2, SPATA46, RMI2, CLSPN, VIP, MYRFL, PLK1, RAB17, ANO3, SPRY4, RNASE3, FJX1, E2F8, GFRA1, HERC6, OAS1, SERPINB10, ETV7, ADAMTS5, COL1A1, INHBA, TARM1, CD248, TRIM5, CCDC8, IGFBP6, CENPU, SHISA6, H3C7, SH3TC2, H2BC14, KISS1R, GPR26, MRAP2, KCTD14, SHROOM3, DIAPH3, CCDC158, CDCA7, RP1L1, PHKA1, EGFL6, CNGB3, USP43, KLF15, H4C9, PRR36, BTN1A1, STMND1, CYP4A22, MAOA, CEACAM6, DZIP1L, OR9A4, ALOX15, OR2V2, NRN1, RFPL4AL1, GRIK3, DTL, GINS1, FBXL13, GMNC, RFPL4A, SLC17A7, PCDH10, STAB2, PLD4, IFIH1, WNT5A, SLIT3, H2BC13, SLC9C2, DERL3, CHAC1, BPIFA1, BNIP5, FIGN, A3GALT2, FRZB, OLAH, C1QTNF7, OR2A25, SERPING1, ADAMTS12, SPC24, ARHGEF35, CTSG, KCTD16, KCNK9, TK1, DEFA4, NLRP4, ERG, EEF1A2, GLOD5, UBE2C, SH3GL3, ACE2, BHLHA15, LHX6, ZP4, CAV1, PTTG1, SCGB3A1, SLC8A3, H2AC11, TPPP3, VPS37D, TBC1D3, TNFRSF6B, MEDAG, CXCL10, ELANE, CKLF-CMTM1, CLDN18, HSPB1, GTSE1, KRT74, ZBP1, ANKRD45, KCNN3, ABHD16B, HBG2, ALOX15B, GBP3, DLGAP5, ABCC11, WFDC12, IL21, TEX101, PRRT4, SLC5A1, ARHGAP23, MXRA5, DNAAF1, ALDH1L2, CDC6, MUC19, BPIFA2, CCNE2, SPACA3, TMEM98, MKI67, IFI44L, GBP7, JCHAIN, PCSK2, H2BC17, NES, LAMA4, SPATA45, RPLP2, KLF17, MMP8, CIT, CXCL13, NNMT, CHST8, GOLGA6L2, OLR1, RBM24, CDH6, RD3L, ARNT2, POU2AF1, DCC, RGS4, KIF18B, APOC1, TTK, BCL2L15, LAMP3, CDC25A, SLC22A2, MLNR, TBX3, OR52M1, SLC2A5, GLDN, DLL4, IFIT1, STOX2, TRIM55, ALB, DDN, DHCR24, AGBL1, CYP26A1, GAD1, NCAPG, IRAK2, PLSCR2, ZNF536, SHISA4, PDZK1IP1, HMMR, AZU1, ZCCHC2, SULT1C4, PCDHAC2, H2BC9, LAMC1, IFI6, RGS16, MMP27, ZBED6, MCM2, TRIP13, PYCR1, KLHDC8A, INA, AMPD1, ID3, KCNG4, OR2B6, RASD2, CXCL14, CROCC2, HBA2, CADM1, PRSS33, RIMS2, RAD51, CCDC169, CCNA2, LRRC15, SPATS2L, APOBEC3A_B, FAAH, IGSF21, TRABD2B, LTF, MYL10, GATA2, LIFR, MS4A2, GGH, H2AC12, FAM111B, GCG, MAGI1, UMOD, DMRT2, GALM, DSCC1, HOXA5, GSDMC, PCLAF, PSG4, ASIC2, PPP1R17, PLAU, SCG2, CAMKV, H2AC19, CAV2, FBXO16, ESPL1, VSIG10, ERICH2, LIPM, PNPLA3, CHRNA4, BRCA2, PIR, POLQ, AURKB, DCLK1, LGR5, SPNS3, GFRA3, CCL14, RTP4, CENPA, MACIR, STMN4, TMIE, DBNDD1, TMEM200B, GSTM1, UCHL1, PCSK1N, DEFB1, SLC6A7, VNN1, DNASE1L3, FXYD7, TNN, MELK, OR2W3, SIGLEC1, RORB, ILDR2, FRMD1, IGF1, TBC1D3B, PBK, SPAG5, GINS2, MYH6, HMCN2, NPBWR2, VMO1, ARSL, GLI1, BEND7, NWD1, NKAIN1, H4C8, KIF2C, OR6V1, ANLN, TNFRSF13B, SLC27A2, ACRV1, PNMA6A, SCN5A, ITPRID1, CHIT1, CDKN3, MZB1, CCNA1, MPDZ, OTOF, PTX3, NDUFC2-KCTD14, FOXE3, DDR2, SLC5A12, DMBT1, RIMBP2, TMPRSS11E, KIF12, USP18, KCNK3, FAM221B, TMPRSS2, SIGLECL1, GJB3, KCNMB2, C1orf226, KIF18A, RFX6, LCE5A, ABCC8, CIMIP7, MAOB, H1-6, NPR1, BATF2, TIMM10, AQP8, ITM2C, POTEB3, KIAA1958, SERPINE3, NOP53, SAMD9, WFDC5, RUMY3, CENPM, PLCB4, CHAT, DLX6, H3C3, F11, KIF11, HSPB7, STMN3, TMEM145, OLFM4, KLHDC7B, MAGEB10, ELN, SLC28A1, SPIC, H2AC4, PLAC1, CCL13, CDH8, EML1, ADH1B, SAP30, ADGRL2, SHANK2, EPHB2, FCER2, SLC6A3, CENPF, TMEM52B, FMO2, BOLA2, TERT, HASPIN, PLA2G4F, TEX15, KIF14, TUBA4B, GLDC, BIRC5, BUB1B, OR52B4, TMEM255A, STIL, OVOL1, H2BC6, S100A7, INHBC, DNAH10, CLDN16, PTH2R, RHOBTB1, ARHGAP11B, ISG15, DOCK1, FN1, FAM47E, KIAA1210, MND1, TMEM100, ERICH3, BPI, CAMP, ITLN2, CGN, NR1I3, MYRIP, RGN, EPAS1, TJP1, FOXC1, MAP3K15, ANXA8, SLC16A14, MLXIPL, CDHR4, H2BC8, GABRA2, CD5L, TRIM29, COL2A1, TNFRSF11B, PGA4, GLRA3, LBP, CTAGE8, PIF1, TROAP, ZNF648, FAP, KRT6A, PLVAP, IFI27, NKD1, NCAPH, CHRD, ORC1, IL4, SLC26A8, CA12, OR52K2, OR2C3, ABCA1, UGT2B15, INSL6, LYPD2, ROS1, TMEM233, VWC2, PDZRN4, ZFHX4, FRMD3, CFAP65, GULP1, FOLH1, DYDC1, GLP2R, RASL11B, CIBAR2, NR5A2, EGF, HBE1, ELOVL3, CNGA4, NWD2, ZSCAN4, SKA1, PTPN5, C2CD4A, ARHGAP42, GPSM1, NBL1, SLC6A17, UBE2T, NPBWR1, SSTR4, SLC7A2, MSTN, MCM10, PCSK9, SACK1A, BSND, PRKAA2, DOC2B, CRIPTO, KIAA1614, SLC9A2, KRT4, ANKRD18B, TENM2, LORICRIN, PDYN, GPR158, CTAG2, DCLK3, WIF1, PRDM16, GDNF, HBZ, KLK10, URAD, LOC114841035, TMEM54, SAMD9L, PRR16, CCL2, DCANP1, TEK, KCNT2, CHST1, PHF21B, H2BC3, LY6G6C, DEPDC1, APOL6, PLK4, SPINK4, NEK2, PRRG4, NEURL1, GJB2, RAD51AP1, LOC112268354, CAPN13, IGF2BP1, MINDY4B, FCRL4, DENND5B, LRRN3, FMN2, POU6F2, PI16, FERMT1, ACBD7, CACNG6, DPEP1, ITGA7, H1-5, PSG6, CD24, ESCO2, SH2D5, ENPP6, CKMT1B, IGLON5, MNX1, CDCA8, SLC13A1, SLC34A2, CCL4L1, CHEK1, SERPINA11, ESRRG, MC2R, DEFA1B, PTPRCAP, FNDC10, SMIM38, SUCNR1, COL1A2, CRISP3, CFAP77, TDRD5, FAT4, EMILIN3, CPA2, GALNT18, LRIG3, DDX60, OR11G2, FREM2, GRM8, AXL, IL22RA1, OR2B2, KCNG1, GCOM1, PNLIPRP1, FSTL4, CNTN3, CCDC63, WASF1, GALNTL6, OGDHL, FCGBP, ZSCAN5C, CDCA3, H3C2, USP26, CALCR, ZNF837, EGFR, RTL1, CCDC150, GRIA3, XAF1, IFIT2, TPX2, CFAP74, CLRN1, PAX7, OAS3, DIO2, SLC4A3, TENM3, CDK1, EYA2, P3H3, PKMYT1, MS4A3, REN, SORCS1, ZNF608, GPR4, LPO, PIWIL3, CXCL12, ENHO, ABCA13, OR52L1, CLCNKB, DEPDC1B, NUF2, PKHD1L1, TAAR1, TMSB15A, RNASE7, PLAAT2, CSMD2, DAW1, TSHR, RIGI, PAMR1, LRP4, MAL, FBXO39, VRTN, SERTAD4, PIEZO2, UBQLNL, TEX19, EME1, H2BC5, CCNB1, ASB4, ARFGEF3, RAD54L, GUCY2F, SH2D4A, ATP2C2, APOBEC3B, RD3, ZNF215, CEP55, FGFBP1, ADAMTS2, FOXI3, TCF19, GPR87, KCNS3, COL12A1, GBP5, SIGLEC8, C10orf90, SLC2A14, CCL3L1, COL21A1, ZCCHC12, PID1, APOC2, SMPD3, PKNOX2, CRIP2, SRCIN1, PTPRU, PLPP3, LHFPL3, FCER1A, ANXA8L1, TYMS, CENPE, TACSTD2, GATA5, ITGA9, SHC2, CRYM, CYP7A1, KIAA1549L, DLGAP2, CCNE1, MYH14, EGFLAM, FGF2, CYP1A1, GRM1, SERPINA9, INAVA, H2BC10, IFI44, SEMA6B, MOXD1, CRISP2, E2F7, IGF2BP3, OR52N1, H2AC14, HFM1, CYP4F11, ZWINT, SSUH2, ADGRG7, ANKRD34B, RCOR2, NXNL2, CMPK2, LRTM1, OTOGL, RNASE2, HTR1D, PRRX1, SMTNL1, FAM47E-STBD1, CSNK2A3, BMAL2, TNFRSF17, PARP14, H4C4, BCL2L14, ISLR2, GLRB, UNC5D, CD274, RRM2, TXNDC5, TRIM6, CKAP2L, H3C8, ZNF705A, PCK1, SCNN1G, IQGAP3, DOK5, CCL8, FBXO43, STK32A, UBE2QL1, CEACAM8, EXO1, BUB1, SEZ6L, BAMBI

Column: 12879_2024_10000_MOESM6_ESM.xlsx-Sheet1-ModuleGenes
Genes (197): ESCO2, TROAP, CENPM, PDIA5, RRM2, MZB1, FABP5, DEPDC1B, ERLEC1, CNKSR1, CDCA2, OXCT2, CDC20, RAD51, CHAC2, SCD, APOO, FEN1, XBP1, KIF18B, CDC45, CLSPN, CDCA3, KDELR2, TNFRSF17, IGLL5, UCHL1, CPNE5, CAV1, SPC24, CENPS, LRRC59, KIF20A, RAD54L, GINS1, PNOC, FOXM1, PHGDH, SSR3, SUB1, CENPO, TWIST2, MIXL1, CDK1, IFI27L1, NEK2, GTSE1, TXNDC5, SLC16A14, TK1, HMGB3, OIP5, DHCR24, PARM1, PTTG1, SLC25A4, MANF, SPACA3, FOXRED1, STMN1, CDC6, GMPPB, SRPRB, HSP90B1, PERP, CKS2, CLPTM1L, SLC17A9, ELL2, CENPW, ALG14, ISOC2, BUB1, OSTC, HERPUD1, PLK4, SKA1, TTK, GLDC, TUBG1, TXNDC11, CENPU, SPC25, MAGED1, POLQ, DERL3, TRAM2, PDIA6, CALR, CHAF1B, DEPDC1, CHEK1, TMEM198, ESPL1, TMEM214, TRIP13, UAP1, ST7, CEP55, GGH, IGF1, UBE2T, ZWINT, SPCS2, UBE2C, PCNA, MCM2, B9D1, PIR, RAD51AP1, PBK, CENPN, KIF2C, SPATS2, DNAJB11, KIF11, SPAG5, IGLL1, HSPA5, SLC35B1, SDC1, PPIB, B4GALT2, TPX2, ABCB9, ITM2C, GPRC5D, TRAIP, CHAC1, E2F8, JCHAIN, TMEM106C, SHCBP1, SELENOS, BIRC5, GINS3, HMMR, PLAAT2, QPCTL, FBXO10, CDCA5, KCNN3, CKS1B, NT5DC2, TNFRSF13B, CDCA8, MTFR2, NUF2, HID1, CCNA2, SIX5, SEC11C, PIF1, FKBP11, LAMP5, PIMREG, UFD1, ALG5, CENPA, HASPIN, CCNF, TEDC2, DLGAP5, DUSP5, TOP2A, HJURP, CALU, PRDX4, KIF4A, PYCR1, CCNE1, FBXO16, DTL, BUB1B, ORC1, GINS2, CCNB2, RPN1, MYBL2, PDIA4, TCF19, CCL25, KIFC1, MCM4, EAF2, CCNB1, HSPA13, CRYBB1, SDF2L1, TYMS, GMNN, BHLHA15, AURKB, MFGE8, POU2AF1, MYDGF, EXO1

Column: 12879_2024_10000_MOESM7_ESM.xlsx-Sheet1-Unnamed_0
Genes (275): SCFD2, SMCHD1, DENND5B, H2AC6, R3HDM1, SPATS2, ANKRD36, TUT4, AKAP9, HSP90B1, MTDH, ARFGEF2, LARP1B, MYO1D, CDK17, CCDC88C, COBLL1, SCFD1, IRF4, SYNE2, TCF25, PTK2B, FBXW7, PTMA, ATXN1, GLG1, PCMTD1, GMDS, TOP6BL, INSR, UBE2J1, USO1, TRAM2, GOLGB1, CDK14, GNG7, PDK1, UBR5, NRDC, STK4, SLC10A7, PTPN1, NAP1L4, SIL1, NEDD9, TTC3, SRRM2, FLI1, GBF1, NCOA3, UBE2G1, CHST15, PMM2, CCDC88A, ZHX2, EAF2, VPS37B, SYK, HNRNPC, RIC1, TMEM117, NUP210, EIF2AK3, OGT, IKZF1, VOPP1, CEP128, DOCK2, ACOXL, SMC4, SLC38A1, ADAM19, ZCCHC7, SEL1L3, SLC38A2, FBH1, ERC1, PELI1, TXNDC5, HDLBP, SMAP2, SNX29, PAPSS1, SPCS2, CEP85L, MZB1, GALK2, GOLGA4, FCHSD2, CSGALNACT1, ERN1, PTPN2, STRBP, LARGE1, SEC31A, BMP6, TNRC6B, KLHL6, RABGAP1L, RAPGEF1, SEC61A1, PECAM1, ASB3, RNGTT, ITPR2, STAG1, ITGA6, ATOSA, GLCCI1, XRN1, LPIN1, ZBTB38, ATM, GFPT1, SEC24A, XBP1, MEF2C, ATG5, MAN1A2, RYBP, CDC42SE2, RALGPS2, TPD52, KCNN3, ARHGAP15, ANKRD28, ST6GAL1, CARMIL1, CYTIP, ZEB1, XKR6, MON2, MDM2, EDEM1, ELMO1, SLC39A11, SAMD12, LMAN1, IL6ST, TOX, NUGGC, TENT5C, CLINT1, SPCS3, LCORL, DOCK8, MCTP2, SRBD1, SFMBT2, USP3, PRDM1, BLNK, STT3B, RHBDD1, SEMA4D, MT-ND6, CHST11, SEPTIN6, NBAS, XYLT1, TRAM1, PIP5K1B, FNDC3B, INPP4A, SEL1L, AFF1, HERPUD1, DNAJC1, SEC62, SRP54, NGLY1, SEC14L1, TBL1XR1, BTD, SEC24D, NXPE3, SNRNP70, SP3, CANX, HDAC9, POU2AF1, RALY, RAPGEF2, FUT8, HM13, MED13L, DENND1B, RRBP1, SEC63, ITCH, BICD1, P2RY8, CREB3L2, POU2F2, TBC1D1, RPS19, HS2ST1, ANKRD44, SETBP1, NOP58, STK17B, ELL2, SND1, DNAJC3, TLK1, CPEB4, BTG2, RAB30, SLC15A2, HIPK2, OSBPL3, CDK6, EHMT1, SP140, KLF12, PLCL2, IQCB1, EIF3A, IQSEC1, PRKCB, IKZF3, TRAF3, TM9SF3, CCM2, MAN2A1, FNDC3A, ESR1, CDKAL1, WWOX, ASXL1, UBXN4, PIM2, IFNAR2, RBM6, CAMKMT, GAS6, SMYD3, NDUFAF6, RBM33, MBTPS1, AFTPH, HSH2D, MBNL2, CD38, UPF2, ATP11B, DIPK1A, TP53INP1, P4HB, TXNDC11, LRRK1, SIPA1L3, RASA2, GAB1, MAN1A1, MSI2, SLC44A1, GRB2, ANKRD12, HSP90AA1, HMGB1, WNT5B, EIF5B, FCRL5, USP48, PLCG2, CLIC4, CLPTM1L, MAPKAPK2, JCHAIN, GIGYF2, SUB1, BTAF1, CDYL, GALNT2

Column: 12879_2024_10000_MOESM8_ESM.xlsx-Sheet1-SharedGenes
Genes (122): CEP55, POU2AF1, CDK1, BUB1, MZB1, CD38, TTK, CENPA, CDCA3, AURKB, CCNB2, DHCR24, DTL, HMMR, CAV1, SPACA3, RAD51, RRM2, GTSE1, CDC45, GINS1, CLPTM1L, SCD, TEDC2, GINS2, E2F8, ESPL1, IGLL5, HMGB3, CDC6, KIF4A, TNFRSF17, CENPU, SPC25, KIF20A, BUB1B, OXCT2, KIF18B, ELL2, DEPDC1B, PIF1, NUF2, CDCA2, CCNA2, EAF2, DERL3, TWIST2, KCNN3, CDCA8, UCHL1, TXNDC5, SKA1, DLGAP5, KIF2C, UBE2C, CDC20, TK1, KIFC1, MIXL1, HSP90B1, NEK2, CCL25, TNFRSF13B, GGH, DENND5B, MCM2, PLK4, PBK, CCNE1, SDC1, ITM2C, CENPM, HERPUD1, GLDC, UBE2T, PYCR1, TCF19, ZWINT, XBP1, JCHAIN, SUB1, FOXM1, IGF1, MYBL2, SPC24, CHAC1, TOP2A, TYMS, ESCO2, RAD51AP1, CHEK1, GPRC5D, ORC1, DEPDC1, KIF11, SLC16A14, BHLHA15, ACOXL, TPX2, FBXO16, HJURP, MCM4, EXO1, TXNDC11, HASPIN, POLQ, SPATS2, RAD54L, PIMREG, TRIP13, PTTG1, CLSPN, SPCS2, TROAP, BIRC5, SPAG5, TRAM2, SHCBP1, PIR, CCNB1, CDCA5, PLAAT2
